Paper: PMC7221091 (part 2 of 7)
Gene lists read by software from the paper's tables and supplementary files (Rummagene). Names were converted to human gene symbols, whatever the organism studied; row order is not kept.

Column: mmc6.xlsx-Autosomes-Unnamed_112
Caption: 1, indicating that primed hPSCs harbor an upregulated active X chromosome (Figure 4A and **Table S5**)  Table S5. RPKM of X-Linked and Autosomal Genes Used for X:A Ratio Analysis, Related to Figure 4
Genes (2477): DSTN NDUFS8 VAPA ATRAID FEM1A CEBPZ SOX12 DPPA5 B2M RHOB GTF3C4 H2BC26 GPX2 ILF2 TMEM250 MT-ND6 ERP29 ZNF687 SNRNP200 RCN1 ARPC5 ABCE1 EIF3K MRPS16 TSR1 MBD1 MYL9 TIMELESS H4C16 RPS19BP1 CYTH2 GIT1 RPS20 EIF3I COX4I1 PFDN5 DDIT4 PPDPF B3GNT7 SQLE ZNF134 H2AC18 LOXL1 ARL4A AGRN CFL2 TOB1 KLF17 SLC35A5 FLAD1 TPM2 RPL18A CCDC71 ARF4 TRIAP1 ABCF3 H2AC6 TFAP2C WDR55 TRAPPC1 TNPO1 PDXK NAA50 RPS5 MRPS30 C1QBP PGGHG TPD52L2 UBXN4 PCYOX1 PRELID3B PSIP1 CYB5R1 NECTIN2 GTF3A RRP8 CTDNEP1 FZD5 RRP1 SYNGR3 KBTBD7 NEU1 KAT5 HAX1 BNC1 KLC2 DHX9 ZNF614 FAM8A1 GMNN MRPL15 FJX1 EPPK1 EIF4B OLR1 ANKRD9 JADE2 HIRIP3 ETF1 GLUD1 THY1 EEF2 RPL29 TBCB FUCA2 FBL ID2 RPS12 SRSF4 LARP1 ORMDL3 GRINA FDFT1 TYMP GMPPB JMJD8 CREB3L1 PTP4A2 NSA2 TARBP2 RPL9 DMAC2 KIF5B PDCD2 ACTR3 PSMC4 CCND1 ZFP36L1 CBX6 HMGCS1 ITGA5 NHP2 GNAI2 GTF3C1 ACTN4 CBX4 PRKDC CDHR1 TMEM109 AP2A1 PPP1CA ZDHHC16 SF3A1 TIAL1 PSMD4 MDN1 NODAL RPS14 EFNB2 NCBP2 MANF PDGFA TP53RK PTTG1IP HSPA4 CD63 TMEM179B TXNIP BLOC1S4 ATP7B RABGGTB C1orf35 SOX2 JPT1 OLFML3 ZFPL1 ZNF587B PCDH18 SHC1 SNRNP25 IGFBP3 PPP1R15B CREB3 MT-CO1 M6PR PPIF TMEM69 VENTX XRCC5 ZNF649 SERBP1 PRDX6 C6orf120 PHF5A VEGFB MED22 TMEM59 RPL32 COPS6 MRPS12 BRD7 TMUB1 POLR2G PBX2 DNAJC19 NCDN RAD23B NOP53 HEATR1 TAF13 LRATD2 BCKDK AP5M1 VAT1 TPT1 GUK1 S100A11 H2AC16 TNFRSF12A SLC25A44 NSMCE3 IL6ST BZW1 SUPT7L SEC22B NUCB1 RPL37A SSR2 ISOC2 LIN28B ZDBF2 U2SURP AGL PURB FGFR3 CALM3 PDLIM7 H2BC14 PSME1 USP7 SMIM15 UBE4A SELENOS AP1S1 SP1 LBR MARCKSL1 MYL12A MED11 KIF20A HSBP1 DHCR24 EIF2B1 CCND2 SNX3 ATN1 RCC1 SLC52A2 H2BC18 TPM4 METAP2 MCM3 INAFM1 HGS RSL24D1 MT-ND3 ERVV-1 GALE CCDC8 ATP6V0B PPP1R15A NLRP2 MRFAP1 KIF23 MCL1 FOXI3 RO60 C12orf57 YBX1 TMED5 VHL SPAG5 TPI1 PLEKHJ1 PDCD5 HGF PRDX5 RPL30 AKIRIN1 FLRT3 ATP13A1 HMGA1 RCE1 PCNA NOC2L IER3 MAPK7 DNMT3L ADRA2C HIC2 MRPL28 SEC23A BOD1L1 POLR2K RAB23 FYRD1 P3H1 PTAR1 NYNRIN KRT18 EXOSC8 ZWINT TRIM26 CTSB FN1 SOX4 ITM2C RPLP2 HSP90AB1 KLHL17 PLCB3 TXN2 GFPT1 TUBB4B PPP1R8 DDX24 H2AZ1 ORMDL2 HAND2 ZNF22 ATMIN SETSIP A4GALT IFRD2 NDUFB4 ZMYND19 H4C8 LY6E CYP2S1 UBR4 EMP3 FZD8 C9orf78 PNRC1 TAF1C LSR SNAI2 CHCHD1 SLC30A1 ACP2 SUMO1 COL6A1 RPL4 PYGB YWHAB TAF1D FNDC10 CHORDC1 TAF6 FHIP2B DLST CNN1 ANAPC15 XPOT CBX5 FABP7 ARPC2 ECM1 MT-CO3 NUMA1 MPDU1 ZC3H15 NUP153 LRRC59 BLTP2 COL1A1 SLK PRPF38A PSMB1 H3C2 CCNE1 POLR1G H4C9 HSPA8 FAM32A TMBIM1 WDR1 RBM39 PTGES3 CKB HSPA13 REX1BD PNRC2 H3C3 OXLD1 CD164 YTHDF1 PSMB3 FXYD5 DBN1 FSCN1 SLC26A6 LSM4 CTTN HSPA5 NUP43 GRSF1 HSPD1 FUS VCP SART1 TFG VAMP3 PVR GNL2 SSU72 BAK1 GAS1 SET MLF2 LEPROT MYCN RING1 POP7 UQCRHL SERPINB6 UQCRFS1 RNF167 PSAP GNL1 RPL8 NELFCD PDIA3 ADO TRIM56 TKT CSE1L C6orf62 EIF3D LAMTOR5 RBM15 CES2 NUP50 SETD5 CRB2 KRR1 ZFP36L2 MARVELD1 HYI ATP13A2 INCENP ADIPOR1 MYRF TMEM147 FLOT1 ARRDC3 AARS1 MRPS2 ARHGAP5 DAPK3 CST3 HASPIN RPL7L1 COX7A2 DCXR CCDC80 THBD GOLT1B TCEA1 TMEM263 STARD7 NSUN5 MAZ CNN2 FTH1 RRP1B YBX3 TNFSF9 SCRIB TOMM22 YTHDC1 ARFIP2 EHMT2 METTL17 EIF3B RPS2 UPP1 SF3B5 NHERF1 PSME3 BSG PAXBP1 MYH10 UBE2I H2BC21 TMED10 SLC2A3 AGPAT1 CCNL2 LYSMD3 SF3B1 SREBF1 UBE2S EIF3L RBM15B FOXC1 LMNB1 TOPORS POLR1F ARL4D MRPL41 DNAJC15 CNBP UGP2 MAPK3 PABPC4 SF3B3 POLD2 MRPS15 CCNI KDELR3 TRIM28 GLO1 UBE2C CLPP PHPT1 MCM4 NME4 MTIF2 BUB1 CYCS SCAND1 BRD2 PKM CNOT11 TRAPPC4 SPCS3 CHST2 MCM5 FLII SF3B4 MKNK2 PA2G4 CDC42EP1 TBX3 CDCA4 PPP1R35 SDF2L1 YIF1A MCRS1 TIMM21 DUSP3 GAL HP1BP3 TMEM214 CHTOP MIDN GIGYF1 TMED7 GCN1 CCT3 AMD1 ARCN1 TNFAIP3 ATP2A2 DDX54 TOMM70 SUMO2 SUSD2 PSRC1 RPSA2 RGP1 H2BC17 POSTN TPM3 SPAG7 TAF9 DYNLL2 AHSA1 PRPF31 MYO1C PLK2 SLC25A29 FAM219B YME1L1 PSMG3 APOC1 DIS3 MAB21L2 FAM151A MIS12 CD248 TPP1 GDF11 CDK2 RNF40 DDX42 ATP5MC1 DDX56 DDX51 SSRP1 H3C1 CD2BP2 FADS3 TMED9 SUPT5H TIMM17A MVD H4C3 TBC1D10B MYSM1 PITX1 COL5A1 MAGEF1 MT2A RPL28 DSC2 NDUFS1 G3BP1 EDC4 MYBL2 GPAA1 FURIN SLC39A7 CKAP2 NUTF2 TMEM115 GGCX SLC5A3 SF3A3 ZNF513 PPRC1 MFAP2 MME RPS13 MAT2A PAXX ALKBH7 RPL35 HMGB2 ZNF24 CDC37 RPS9 LMF2 RAD21 ANXA5 SRRM1 CXCL14 EMC1 DCTPP1 TMUB2 VDAC2 TALDO1 PIP4K2C WDR77 PCBP2 RPS3A SNX5 TRIR CITED2 NOLC1 CDC23 MSMO1 DSC3 PRRC2B XAB2 RRAGA INTS11 NKAPD1 H2BC12 FGF4 DPH2 NMRK2 ZSCAN10 TRIP12 H2AC4 LOX CMTM6 TMF1 ARL5B EMC4 MAP1A PDIA6 ZNF408 APH1A CKS1B IARS1 SEC61A1 ZNF703 SNX17 RNF5 EXOC8 MIIP MRPL51 RAMAC HSPG2 HNRNPAB VCAN VPS51 PLK4 PNISR MORF4L1 NCLN GLT8D1 CAVIN1 WDR46 CCT6A ZNF106 CDC6 ATP5F1E ATP5F1D LAMB2 PLEC TGS1 LDLR PPP1CC TET1 PAIP1 H2BC3 ASH2L UGDH FZD4 EMC10 EXOSC4 SAR1A PCMTD2 NARS1 RPLP0 AKAP12 CDC25B OST4 C19orf53 VSIG10 PDHB CBR1 ESRP2 MBD4 LLGL1 RPL31 ZNF641 RACK1 SPTAN1 NPM1 FUBP1 ENY2 CCT7 UBE2D3 ICMT NUDT16L1 HNRNPA3 MAT2B HSPH1 VPS29 TRAPPC2L NDUFA6 H2AC21 USP22 PRPF4 SERINC3 CSRP2 PRPF8 ISG20L2 WSB1 UTS2R LDHA NAMPT ETV3 PRRC1 RANGRF ISCA2 H3C10 FTL BCAS2 TOP2A MRPL47 NT5DC2 NDUFB7 XBP1 LARS1 CCNF POFUT4 UBE2N HOXB1 ARID3A COL4A2 VDAC1 FSTL3 PTGES2 RBM14 FASN HINT1 PCYT2 ATP5F1C ZSWIM1 NUFIP2 TUBB6 NCKIPSD MED1 SURF6 SUPT6H DMAP1 HNRNPU MICOS13 H1-1 GMFB ZNRD2 GUCD1 MT1X RPS23 RIC8A NOP58 LPCAT4 TONSL STK25 COL6A2 CIAO1 CIC SDF4 NXF1 ANP32E SBNO1 MED29 CANX KDM5B DDX27 INSIG1 PPP4C AURKB CCDC47 PKDCC COX7C MKI67 UBXN1 FKBP11 NDUFV1 U2AF2 GPATCH4 KLF11 SOCS4 H4C12 COMTD1 MEST SNRPA PIM1 CNOT3 GTF3C2 RPS7 SPTBN1 VPS28 MDM4 INO80E NOP56 DPM1 HECTD1 HCFC1R1 CALR PKMYT1 EXOSC9 RRP9 HECTD3 HLA-E TMEM160 SMPD1 TRIM8 HIGD2A H4C13 HNRNPR POLR2L IPO5 CDK4 CIB1 ACLY YIPF5 USP1 PTCD3 F11R PREB LRPPRC RBM22 ADNP RPL38 PSMD8 FEM1B TTLL12 CEBPB HSP90B1 RELA S1PR3 CTDSP1 BAMBI MYH9 PDPN BOD1 CARHSP1 S100A6 PIGO SIX5 MMP15 KRI1 NSD1 H2AC20 EIF4EBP1 TICRR TSPAN3 HGH1 RPL34 TMED2 EMC6 GABARAPL1 CDK2AP2 PDS5A PLIN3 TMEM167A CCT4 H1-2 PSMB4 CPSF6 MASTL STC2 SEC24C DCN SELENOW H3C12 RBM12 NOP10 YIPF2 CDK2AP1 RPL3 POLRMT TRMT112 YIPF3 PPP1R11 RPL27A TCERG1 BTBD6 SRP72 ELOA ALYREF MKRN1 CCN2 SERPINB9 TUBA1B KIF2C SLC50A1 IK MYO19 ATP5F1B TIMM8B H4C6 PNMA8A POLE3 ITM2B TBL3 PPP1R14B SF3A2 BUD31 SENP3 ATP5IF1 TUFM IDH3B PTTG1 UBTF MRPL27 ANKZF1 PCBP1 HNRNPA0 SAPCD2 RPL19 LAMB1 SRA1 ZNF655 UQCR10 SEMA6A DDX39B SLC6A6 KDM1A ARL16 OS9 RAB1B SLC20A1 COA7 ACAA2 JUND H2BC5 EID3 OSTC SBF1 SDC4 DNPH1 AURKAIP1 RPS26 EBLN2 TMX2 NUP155 ALG2 CHMP2A LMAN2 DDX28 MRPL32 HSBP1L1 ACADVL H2BC15 CSDE1 ISYNA1 CS TARDBP TNNT1 MCM2 LRRC32 XTBD1 PRRC2A MARCKS TINF2 YIF1B MATCAP1 ATXN2L ATP6V1E1 SETD1B RIF1 IGFBP5 LYPLA2 RAB5A CTSA FADS1 MGP CCR8 ATP5MC3 MOSPD3 GADD45A UBA52 MTA2 CNOT1 CKAP4 DOLK COX11 ALPG WDR82 SON PCGF1 SEC31A TRIM75 YARS1 RAN POLR2H IFITM2 AAMP DNTTIP2 JUN PPP2R1A NUCLEOLIN AKR1A1 PIP4P1 SLC35B1 UQCRH NCAPG PMPCA PEBP1 SOWAHC C11orf68 IQGAP1 FOSB TNFRSF1A SF3B6 POGK LYPLA1 DSP WDR5 DDX55 PGAP6 UFC1 PUF60 CBX1 WBP11 HMGN1 DPF2 RBIS DNAJB1 HEXIM1 NANOGP8 PHRF1 UBB TRIB1 H1-0 MSL1 NOL7 APLP2 B3GNT9 MRPL4 GAS2L1 HMGCR RPL41 UBQLN1 ILK RPL18 SMARCD1 CHAC1 C1orf122 MAVS PPP2CA TSEN34 TMPO INPPL1 APOE AUP1 IER5 GADD45GIP1 CCAR2 STARD4 RPL14 APEX1 MAPK1IP1L SURF4 KARS1 YWHAG LMAN1 MAK16 FANCG CNDP2 JAGN1 NOP14 RIMOC1 NAGA TFAM SRSF2 GLMP SAT2 VEZF1 LSS DENR PTBP1 MT-CYB RPL7A SQSTM1 HNRNPL KLF4 DBI ATP5ME CCT5 EIF2S1 FBRS PSME2 GFER BANF1 PEA15 H2AC8 EIF1AD SMG8 XYLT2 DVL3 PLD3 MGAT2 DDX17 SKP2 HSPA14 PSMB6 MFN2 SMG5 RAB6A DDX5 HSPA1A GTPBP3 MYL6 KAT2A SLBP C2orf68 NAP1L1 RPP25 H2AX FST GPS1 RBM23 TOR1AIP2 PRELID1 SREBF2 NFE2L1 ADM ZNF146 TRIP10 SCAF1 RANBP1 EPM2AIP1 H3-3B HSPA1B AKT1 TMEM170A PRKCSH PRSS35 PCNX3 SRSF10 ALKBH5 SAP18 FLNB METTL1 TBCC TUBA1C MRPL55 IRF2BPL SAMD1 GNPNAT1 MAP1B SHMT1 EIF2B5 IMP4 EVA1B NFATC2IP CDC34 EIF5 CDKN1B CHD3 DDX39A MRPL49 SELENOT STUB1 DNAJC14 DNAJB9 TWF1 AGO1 RPL13 H4C1 DCAF16 SCD CDV3 CYBA RPS15 TIMP3 ARF5 CPSF7 SMIM30 NEFH RAB5B CAPG BHLHE40 PGM3 DHCR7 COLGALT1 ATP1A1 KMT2B NFKB2 SRSF6 FABP5 RHOT2 SNRPB PRMT1 TMEM183A NIPA2 BRIX1 ARGLU1 CTSZ SURF2 ILF3 EIF2A CDT1 YTHDF3 HNRNPC H1-10 PYGO2 PCF11 CDC42 NDUFB5 NDUFS6 ARPP19 TRAF7 NSUN2 ULK1 NCBP2AS2 SLC2A4RG PCOLCE EEF1D AP1M2 TSPYL4 LAMC1 RASSF7 ARHGDIA UNG L1TD1 KCTD12 ACVR2B MRPS26 ABT1 SIGMAR1 ST13 ENC1 FOXH1 TIMCC CSNK1A1 YWHAQ ZNF770 SP5 UTF1 DFFA NDUFAB1 RGS2 SELENON SLC60A2 ATP8B2 HMGN2 ZNF207 TNFAIP1 CZIB WDR24 ZSWIM8 FKBP14 FKBP8 CCT8 MRPL35 COL3A1 HDGF EZR ATG9B ANKRD52 GDE1 CUL4A SAMHD1 ZNF217 CBX2 P3H4 NACC1 ANAPC13 SRSF8 PRDX2 REST VIM H2AC14 COPA ACSL3 SPARC LGALS1 SLC25A1 ZNF598 EXOSC2 RPS3 ANXA6 RPL27 P4HB PRPF40A ARL6IP1 EFEMP2 RPL12 CCNB1 CAVIN3 PSMC3IP TSLIG3A TIMM13 EEF1A1 CLIC1 PSMA7 H3C6 AFF4 BCLAF1 DIDO1 SHMT2 DXO PSMD3 ANKLE2 PACSIN3 LASP1 AHCYL1 TRIML2 AHNAK RAB15 FKBP10 RPL26 MRS2 UQCC4 TMEM203 MRPL20 CSNK1A1L DCTN5 NFKBIA INTS1 CAND1 NOA1 ZRANB2 MTX1 PARP1 DUS3L TSPYL5 NRAS EIF4H ZCRB1 AKT1S1 COPG1 SERPINE1 AKAP1 SLC25A4 KLF5 DLGAP5 ACKR3 YY1 NANOG SMARCC2 RPL15 RPL6 PDE12 RFNG GADD45B CEBPA SUPT16H SCYL1 ADH5 EXOSC10 GDI2 ZNF768 ERVH48-1 PHLDA3 PIN1 PSMD7 H2AC12 HMG20B AEN TOR1A PSMD12 AURKA IRF3 NR2F6 NASP FBXO5 POLR3C RNF187 SSR3 SLIRP H1-6 LRP10 NDUFAF7 MRTO4 ARF3 PPP6R1 BNIP3 UBE2M CDH1 HSPA9 DSEL USF1 KLRG2 EI24 H4C4 HNRNPDL B4GAT1 NDUFA3 NRBP2 USF2 GRPEL2 RBM5 KRT8 HLA-A ABHD12B CTSD PHB1 ATXN7L3 NR2C2AP CHTF18 FMOD CRABP2 PRMT2IP IRF2BP1 CRTAP KPNB1 ENTR1 TMEM14C EID1 PTRHD1 RGS4 SLC16A1 ID1 TUG1 TOMM20 RRBP1 H2AC15 SLC25A3 GFUS EIF5A TXLNA NSMF NAP1L5 MCM7 PGAM1 RPS27A CNPY4 TIMM50 MRPS18B BCL9L NUPR1 SLC40A1 PYCR1 SRP9 PSMD6 HMGN4 DCTN2 THBS1 TRIP6 CLINT1 GANAB POLDIP2 ABCB8 PRDX3 RSL1D1 FABP3 PITX2 NACA EIF3F CENATAC SRM GOT2 ACIN1 TUBB2B ERF ADAMTSL4 PABPC1 KRT19 MT1F UAP1L1 TIMM10B E2F4 PRP4K H3C7 PAF1 EIF2S2 MT-ND4L API5 MT-ND4 G6PC3 CHCHD10 TESK1 TIGD1 ZC3HAV1 THRAP3 UQCC3 NOP16 IER5L H4C5 ANXA2 POLR2B SNX21 NF2 ELAC2 CENPB RPS25 BRK1 PRRC2C CIAO2B UQCRQ SNAPC2 DYNC1LI2 MRPS10 BIRC5 KHDC3L ZNF335 ATP5PF TSSC4 RPS18 MT1H PTMS SBDS CXXC1 ATP5F1A ZNF600 YKT6 ISCU RBBP9 LRPAP1 TAOK2 CTNND1 EFCAB14 PSAT1 TRAF4 TUBA1A SLC3A2 AP3D1 WDR6 GRPEL1 COL9A3 SLC7A5 ZDHHC5 H2AC19 NUDT4 CLK2 ZNF281 SRSF9 HNRNPF HDLBP RAB1A ZNF121 CDK9 ARFGAP1 PHETA2 NDUFS7 SRSF5 SMYD5 KHSRP NME3 CHRAC1 PSMC3 RPL35A EIF4G2 TUBB2A SERPINH1 TSR3 NPPB CTSL EIF3A PLXNB2 NKTR SEC13 EMILIN1 PDAP1 CCT2 CNOT7 ATG3 RPL24 RHOU SACK1H KCNK6 MLEC PTMA SEPHS2 PODXL RPL13A H4C11 RAP2B ZFAND5 CCDC137 ZNHIT2 TAGLN SRRM2 ARL4C YTHDF2 C14orf119 DAXX FAM174C CLEC11A EID2 CTNNB1 NME1 MDK AP2M1 CDC20 F3 CEP95 YWHAH WEE1 DNMT3B SYF2 RPN2 SMARCA5 GAPDH ATAD3B MYADM LEMD2 ATG12 RCN2 PRDM14 UBA2 ADRM1 FGFR4 ITPRIPL2 H2AC13 NDUFAF8 RPS15A SKIC2 IGF2BP1 RAB34 PFKL ADAR H4C2 RPL7 UROD OGFR NUDT21 RPL36 ZNF639 SNRPD2 SLC5A6 TMEM208 OTUD1 IMP3 CLUH MMADHC DNAJA2 TRA2B CALM1 CSTF2T SCO1 HPDL AMOTL2 DVL2 PSMG1 BMP4 PEG3 PLXND1 ZBTB18 GART OAT BAG6 PGD DUSP1 CRKL DSG2 CAD EEF1B2 PES1 RRP7A RPS16 THAP7 BAG5 ARL17A UBAP2L EIF4G1 CRIPTO HOXD13 H2BC9 ERAL1 CNPY3 E4F1 CHMP1B CNN3 POLR2J KDELR1 PRODH CLDN6 KNSTRN RAC3 ATP5PB NUCKS1 ZNF646 MRPL9 APRT RPS21 CPXM1 PANK3 CHCHD2 CERS2 NDUFB9 CWC15 GOLGA2 HAND1 MDFI ARFGAP2 SEC16A MBD6 RPL37 NCSTN CCDC124 HIF1A LMNA SNX6 ZFP42 GLOD4 HSP90AA1 SOX15 PDCL3 TOMM7 RAB8A IER2 GPX1 TARS1 DEGS1 NIP7 HNRNPM ABHD17A LDLRAP1 ITGB1 TSPAN13 MAB21L1 KMT2D TBC1D23 TMA7 DDX6 TMX1 CCDC117 EPHB4 CLIC4 UGCG JUNB PLOD3 ZNF830 TOR1B CTDSP2 REC8 EIF1 CNOT12 CAPZA1 SLC29A1 PABPN1 KIF22 EIF3G TOB2 NRDC RNH1 UFM1 ZYX CAPNS1 H2BC11 GRWD1 MPV17L2 TGFBI NAP1L4 RFX5 PNP SARAF LAMTOR1 CEBPG INA MRPS34 RPL21 PNMA1 MT-ATP6 RBM25 DDX1 RESF1 ZCCHC3 PRNP SPCS1 PRSS8 PMAIP1 IDH1 C8orf82 ERH IL32 NDUFS5 FTSJ3 RFLNB TLE5 REXO4 CNOT9 NCOA4 ORC6 SLTM POLR2A RBBP4 ALPP MRPS23 LARP7 RPS27 GSPT1 ALDH1B1 SUMO3 UTP11 COX5B SELENOH RPLP1 HDGFL1 ZMAT2 AP1G2 MT1E MDC1 RARS1 ABCF1 ACTC1 GID8 IPO7 ZBTB11 MEPCE OGFRL1 VARS1 DAZAP1 LTAP1 TMEM259 MGAT4B DDX23 KLF2 DCPH1 RBM42 CORO1B JPT2 LAMA5 CCNL1 TLN1 ZPR1 AMZ2 ZNF460 CYBC1 H1-4 TMEM150A NKX1-2 LMO4 COXFA4 PHF23 HAPLN1 KLHL9 TIMM44 NAPRT LAMP1 TPM1 EIF6 ZBTB22 H3C11 RCN3 TSPYL1 MYL12B TUBG1 GPX8 C4orf46 ZNF503 DLAT AFG3L2 DR1 SKIL CRB3 MT-ND1 RBM8A COPB1 SRP14 OXA1L MYC SOCS1 NOP9 DKK1 COASY EP300 PABPC3 MOB1A BTG2 FZD2 IFITM1 RSRC2 UBL5 EXOSC6 CFL1 CHPF CCNG1 CLDN7 QPRT TPX2 RRS1 KHNYN EIF3M RPL10A FOSL2 ATP6V1G1 YWHAE TCP1 LIN7C DYNC1H1 LMNB2 IRGQ CDK5 GDF3 REEP4 NOL6 RPS6 VEGFA EFHD2 H2BC13 H2BC1 MAF1 CKAP5 MAP2K7 SLC25A22 DCAF15 MED28 ZDHHC23 FAU CSTB LUC7L3 IRX2 RCBTB1 HNRNPA2B1 RNPS1 SNRNP70 EIF4A2 POMP H3C13 RPS6KB2 SLC38A2 TMEM200B TRMT10C KLHDC3 GJA1 NLRP7 SH3BGRL3 MRFAP1L1 GPX4 BTF3 C2CD4C XRCC6 MRPL2 SZRD1 PTOV1 BAX DDX49 RPL5 C10orf95 B3GALT6 LRRC47 DPPA3 LIN28A RPUSD3 CDC42SE1 NELFE ZNF552 HSPB1 ATP5MF SRPRA TMEM50A COPB2 GHITM SLC61A1 PSMC1 MDH1 RPUSD1 IFITM3 FDPS CDKN2AIP ARF1 ANLN VPS35 NCAPH2 MEN1 PSMC2 DNAJC11 SGTA MLST8 PLK1 CAP1 C11orf24 GNAS ROMO1 NLGN2 RECQL4 PDCD11 SRSF1 KTI12 EIF2B4 TOE1 TAGLN2 ELOB REXO2 TIPRL FOS GLUL MDM2 CD81 RPS28 OGA GTF2F1 SFN SMARCD2 METTL26 RPN1 HIP1R MT-ND5 CD9 COL15A1 C5orf15 FIBP RBBP6 AQP1 RPS8 SALL4 SMCR8 PCNP HAPSTR1 TMEM33 CCN1 SREK1 CHPF2 CCNC ATP5PD CBX3 PSMA4 STOML2 MIF PDIA4 PAICS ESRRA SYNCRIP ACAT2 SRF THYN1 SOCS3 ATP5MK HUS1 MRPL40 CD151 CDCA3 MEA1 ANXA1 CUTA TGOLN2 PIH1D1 FOXM1 RTRAF TMEM88 FARSA LAMTOR2 H2AC25 CENPT RER1 HNRNPA1 GRN MAN1B1 PRDX1 UBE2Q1 FASTK TMSB10 DHX38 NOL11 TUBB SSNA1 LRP1 SCAMP3 SF3B2 PRPF38B CDIPT LARGE2 KLF6 AHCY GSTP1 POLR2E RND2 COL5A2 GMPPA SNRPC SLC35B2 IDI1 NAXE SFPQ PPP1CB PRMT5 GTF3C6 FRAT2 SP8 FADS2 DEK KIAA2013 SNU13 THAP11 BCS1L MPHOSPH10 TXN COPE GEMIN4 NPM3 LIG3 PITHD1 ATF4 ELOVL1 KDELR2 NES H1-3 MT1G NOL8 NRBP1 KIAA1143 RPS6KA4 SENP2 RNF26 CENPF PFN1 UQCRC1 ODC1 ARHGAP11A H2AC11 MRPL18 NDN ARHGAP1 VTN KIF1C TRAM1 BUB3 LGALS3BP PPM1G IMPDH2 SSR1 FSTL1 RDH11 DPM3 ATXN7L3B RPS11 PRPF3 CHP1 PUSL1 SOD1 COL1A2 LRRN4 HSPA2 ATP5MJ UQCRB SERF2 MT-CO2 SSB H3C8 MAPRE1 COPS8 BPNT2 POP5 PAFAH1B2 RNF181 TFRC UBQLN4 PPP4R3A LSM7 MIEN1 LPAR2 MDH2 GNL3 PSMC5 PRPF19 H1-5 RUVBL2 GPI DDX41 RPS24 MLX MMP14 ARF6 ACTB TCOF1 TPR THOC6 SLC25A11 LAMTOR4 LDB1 TLNRD1 UPF1 H2AJ HES1 CALM2 ZFP57 MRPL16 SYNGR2 COL4A1 CASC3 ENO1 SERPINF1 USP28 CAPRIN1 DDX18 HNRNPD FKBP4 WDR74 MYBBP1A MTCH1 SEMA4C RCC2 KNOP1 SEC62 GNB2 VDAC3 SMC4 DNAJC8 EWSR1 MAFG DPPA4 UBE2L3 CALU BRPF1 AEBP1 PPIA CD320 POLR2I RHOA PLTP TRMT1 BAP1 IVNS1ABP HNRNPK CCNA2 PIF1 SLC35F6 SF1 MTHFD2 ZNF696 TRIM27 CKS2 PNN HNRNPUL1 MSTO1 TMEM41B FBXW5 RBMXL1 RIOX1 PIM3 YOD1 C17orf107 EIF4EBP2 SHISA5 MRPL10 ZNHIT1 YDJC PLOD2 SKA3 CHST14 RPSA KXD1 NPRL2 EDF1 SRSF3 WARS1 CD24 CACYBP SLC35A4 ATP6V1F NRBF2 FLNC MRPL17 KPNA2 IRF2BP2 ACP1 PEG10 CCAR1 MOGS PGRMC2 POLR3D UBE2Z ITGA6 BRMS1 ZBTB39 TIMM22 APEH PPIB NT5C LRRC14 TUBB4A PAPOLA RAD23A UBC RRAD RPS19 CDKN1A MRPL24 POU5F1 SNW1 PSMD2 DDOST ELOF1 SERTAD3 SDHAF1 DUS1L ZFP36 AARS2 CTSV SLC75A1 TIMM10 NIFK SLC29A2 CLTC USP5 SRRT ANKRD40 RPL23A SLC25A39 TROAP DNAJA1 COX6B1 ARL1 UQCRC2 ZNF587 ENO2 WDR43 ARL8A ZNF593 HES4 RANBP6 MT-ATP8 HLA-C ARLN DAG1 PCSK7 SUB1 SLC1A5 STMN1 ERGIC3 WTAP ENSA RPL36AL ZBTB6 COL6A3 VWA1 GOLGA3 RBM17 UBE2G2 STIP1 PFAS MXRA8 RAC1 CLK1 NDUFB10 USP19 TMEM97 ZBTB10 DPM2 SRSF11 CEBPD SPINT1 SLC4A2 INSM1 B4GALT3 YWHAZ MED8 CYC1 ACTG1 DRAP1 TMED4 S100A10 PABPC4L LENG8 COQ4 MRPS7 ARL2BP SLC37A4 PHB2 UBFD1 RRP36 SLC2A1 BAZ1B NUDT15 VPS18 RNF44 FASTKD4 WDHD1 CHMP1A LUM UTP3 DCTN1 KLF10 SLC12A4 H2BC12L PGP GBA2 LEFTY2 SFT2D2 MRPL57 MT-ND2 COA4 TXNDC17 RANBP2 DDX21 PPP1R10 RPL23 HPS6 HYOU1 PLOD1 ELF3 TMBIM6 EIF4A3 ANTKMT SNRPG RTKN RPL11 OSR1 NUDC RHOC CXADR FOXF1 STRAP XPO1 EPRS1 OTUB1 OAZ1 BMP1 PPIAP40 SNAPIN TACC3 ACBD3 HNRNPH3 SRSF7 SIKE1 SMG1 RBM12B TENT5B VPS25 ARL4AP5 HNRNPH1 LYAR LONP1 ZNF729 PINK1 CTSC DHX15 METTL3 STT3A CDKN1C F2RL1 DDB1 FEN1 ADAMTS1 H3-3A CSNK2A3 TNIP2 EIF3J CPSF1 STRN4 PFDN6 PRKAB2 TRMT2A SPTBN2

Column: mmc6.xlsx-XChromosome-Female_primed
Caption: 1, indicating that primed hPSCs harbor an upregulated active X chromosome (Figure 4A and **Table S5**)  Table S5. RPKM of X-Linked and Autosomal Genes Used for X:A Ratio Analysis, Related to Figure 4
Genes (174): EBP PJA1 PGRMC1 MORF4L2 OCRL ZMYM3 TAF9B RAB39B TCEAL1 MAGT1 TSR2 UBQLN2 NONO IRAK1 SLC35A2 MMGT1 TAFAZZIN PBDC1 RNF113A IDH3G ELK1 BEX5 NUDT11 LAMP2 RBM3 PNMA3 GLUD2 ARMCX6 BEX2 SSR4 RBMX2 PLP2 ARMCX2 HDAC6 RPL10 HSD17B10 TCEAL4 BEX3 CENPVL3 VMA21 NAP1L2 ATP6AP2 HPRT1 ZBTB33 USP11 HUWE1 EFNB1 C1GALT1C1 MAGEH1 SAT1 SLC25A5 GDPD2 OGT PABIR2 SOX3 LAS1L VBP1 OTUD5 ZXDB DLG3 TRO STK26 CCDC120 RTL8A FAM50A TFE3 SLC38A5 FOXO4 HNRNPH2 L1CAM PDZD4 SLC6A8 UTP14A GSPT2 CSTF2 TCEAL9 NAA10 TIMM17B GNL3L PDZD11 MOSPD1 SMIM10 PRPS1 HCFC1 DKC1 SNX12 TCEAL8 GPKOW TIMP1 SLC16A2 SLC7A3 HCCS BEX1 COX7B LDOC1 IRS4 EMD BCAP31 BEX4 FTSJ1 NDUFA1 FAM199X KCNE5 ARMCX1 HTATSF1 SMIM10L2A MID1IP1 GPC4 GRIPAP1 PDHA1 MAGEE1 KCND1 USP27X SMS ZIC3 PLP1 FAM3A PQBP1 RTL5 RAP2C MAGED2 LAGE3 RTL8B TSPYL2 RBM10 RTL8C ARAF PRDX4 TIMM8A AMER1 MED12 APEX2 SLC10A3 UXT NUDT10 NXT2 MSN ITM2A GPRASP2 PLXNA3 PGK1 UBL4A NDUFB11 CETN2 HMGB3 RBBP7 MAGED1 UBE2A AIFM1 GDI1 PIM2 PLS3 ARMCX5 TSPAN6 GNG5B RPL39 ARMCX3 TCEAL7 FLNA TMSB15A PSMD10 RBMX SPIN4 TMSB4X G6PD USP51 ATP6AP1 GLA MAGEB17 FMR1 ZDHHC9 NKRF RPL36A SMIM10L2B

Column: mmc6.xlsx-XChromosome-Unnamed_1
Caption: 1, indicating that primed hPSCs harbor an upregulated active X chromosome (Figure 4A and **Table S5**)  Table S5. RPKM of X-Linked and Autosomal Genes Used for X:A Ratio Analysis, Related to Figure 4
Genes (174): RBM10 HCFC1 SLC16A2 AIFM1 G6PD OGT SNX12 LAS1L SOX3 NDUFB11 SLC38A5 UTP14A ARMCX2 ZIC3 FMR1 TMSB4X NAA10 SLC35A2 RTL8B CSTF2 MSN CENPVL3 HSD17B10 NUDT10 IDH3G KCND1 DLG3 FAM3A GDPD2 BEX2 GDI1 TRO L1CAM PIM2 ARMCX1 PGRMC1 NAP1L2 F8A1 BCAP31 EBP RPL36A SPIN4 MAGEH1 LAGE3 TIMP1 RBM3 BEX5 RBMX2 PRPS1 BEX4 HUWE1 GLUD2 MAGEB17 SMIM10L2A TIMM8A MID1IP1 PJA1 SMIM10 ATP6AP1 GNL3L GNG5B IRS4 TIMM17B DKC1 USP51 AMER1 HMGB3 SMS MORF4L2 SLC6A8 NXT2 PABIR2 PQBP1 SLC25A5 FAM199X GLA PGK1 MAGED1 GPRASP2 TSPYL2 NONO RTL5 NKRF TCEAL8 OTUD5 TAF9B HPRT1 CCDC120 USP11 RTL8A VMA21 PDHA1 MED12 RAP2C PNMA3 ARMCX3 RPL39 TCEAL4 NUDT11 SLC7A3 TSR2 MAGT1 FAM50A ZMYM3 STK26 PBDC1 ZBTB33 ZDHHC9 USP27X RAB39B ITM2A PDZD4 HCCS GSPT2 RBBP7 C1GALT1C1 CETN2 RTL8C BEX3 NDUFA1 PLP1 EFNB1 BEX1 TCEAL7 LDOC1 MAGEE1 TFE3 ATP6AP2 UXT TCEAL1 EMD ELK1 ZXDB FOXO4 COX7B SLC10A3 PLXNA3 RNF113A GRIPAP1 GPC4 APEX2 ARAF UBE2A MOSPD1 TSPAN6 PLP2 LAMP2 PRDX4 SSR4 IRAK1 VBP1 OCRL GPKOW HDAC6 ARMCX6 PLS3 HNRNPH2 ARMCX5 TMSB15A FTSJ1 RBMX HTATSF1 SAT1 UBQLN2 TCEAL9 MAGED2 FLNA RPL10 PDZD11 PSMD10 MMGT1 SMIM10L2B UBL4A KCNE5

Column: mmc6.xlsx-XChromosome-Unnamed_3
Caption: 1, indicating that primed hPSCs harbor an upregulated active X chromosome (Figure 4A and **Table S5**)  Table S5. RPKM of X-Linked and Autosomal Genes Used for X:A Ratio Analysis, Related to Figure 4
Genes (188): FAM50A HCFC1 ZMYM3 RTL8B FOXO4 OGT OCRL USP11 STK26 MOSPD1 MCTS1 NDUFA1 PGRMC1 PSMD10 FLNA TSPAN6 HNRNPH2 PBDC1 CENPVL3 PJA1 PLP1 BCAP31 ARMCX2 PDZD11 GDPD2 RAB39B LAS1L UXT AIFM1 SMS TCEAL9 HCCS MID1IP1 ELK1 HSD17B10 PNMA3 RTL8A HTATSF1 BCOR UTP14A ATP6AP1 RBMX2 MORF4L2 SAT1 NUDT11 ZDHHC9 UBE2A SUV39H1 USP27X PRPS1 FAM3A GPRASP2 GSPT2 APEX2 FTSJ1 GNL3L MAGED1 SNX12 MAGEH1 NUDT10 KCND1 L1CAM BEX1 CUL4B RPL36A SOX3 MSN HDAC6 RTL8C SLC25A5 NXT2 BEX5 SLC35A2 GRIPAP1 HPRT1 GDI1 C1GALT1C1 IRAK1 PDK3 PHF6 PQBP1 TMEM47 RBM3 BEX2 LAGE3 SLC6A8 ITM2A PLXNA3 SMIM10L2A TSPYL2 CETN2 BEX4 CSTF2 AMER1 ZIC3 EBP HUWE1 OTUD5 MAGEE1 RBMX PRDX4 RTL5 HAPSTR2 MMGT1 XIAP TCEAL1 BEX3 TCEAL4 EFNB1 IDH3G RBBP7 PIM2 ARMCX6 CCDC120 TRO DLG3 ARAF TFE3 IRS4 LDOC1 NKRF TMSB15A UBQLN2 PDZD4 MED12 RLIM EMD VMA21 NONO IGBP1 RPL39 TAF9B EOLA2 PRPS2 TIMM8A PLS3 LAMP2 SLC38A5 ZBTB33 TIMP1 USP51 NAP1L2 COX7B FMR1 SLC7A3 TCEAL7 UBL4A RNF113A FHL1 GPKOW PDHA1 ZXDB RBM10 TMSB4X TCEAL8 GPC4 KLHL15 GLA SMARCA1 HMGB3 TIMM17B PIGA ARMCX3 NAA10 SLC16A2 SPIN4 PGK1 DKC1 FAM199X TAFAZZIN MAGT1 G6PD TSR2 SSR4 PCSK1N PLP2 ATP6AP2 PABIR2 MAGED2 VBP1 ARMCX1 SLC10A3 NDUFB11 YIPF6 RAP2C RPL10 GLUD2 ARMCX5

Column: mmc6.xlsx-XChromosome-Unnamed_4
Caption: 1, indicating that primed hPSCs harbor an upregulated active X chromosome (Figure 4A and **Table S5**)  Table S5. RPKM of X-Linked and Autosomal Genes Used for X:A Ratio Analysis, Related to Figure 4
Genes (187): ATP6AP1 RTL8C VBP1 FLNA OTUD5 CETN2 RAB39B PNMA3 ZIC3 FAM50A TIMM8A PBDC1 IRS4 GPC4 GPRASP2 HCFC1 FTSJ1 RBM10 TMEM47 AMER1 GSPT2 MAGED2 SLC6A8 TSPYL2 PSMD10 EFNB1 TCEAL1 PABIR2 ZDHHC9 RAP2C BEX5 FAM199X PLXNA3 ATP6AP2 YIPF6 OCRL NONO PCSK1N UBQLN2 PGRMC1 RTL8B FAM3A TSR2 IDH3G RPL39 UBL4A STK26 G6PD ARMCX3 HMGB3 KLHL15 RTL5 UTP14A BEX4 TCEAL8 CCDC120 RNF113A RBBP7 PQBP1 PRPS1 SSR4 UBE2A TCEAL9 NUDT11 MAGED1 SLC10A3 MAGT1 UXT TMSB4X ARMCX1 LAMP2 GLA DKC1 VMA21 FMR1 IRAK1 BCAP31 EOLA2 C1GALT1C1 MORF4L2 OGT ARMCX6 RBMX PLS3 NUDT10 MSN BEX2 SMARCA1 PIGA TIMP1 HSD17B10 SLC7A3 ARMCX2 MCTS1 GLUD2 PLP1 TAF9B HNRNPH2 NDUFA1 TCEAL4 FHL1 PRPS2 RPL36A PDZD11 RBM3 ITM2A NKRF MAGEE1 FOXO4 LDOC1 PGK1 TCEAL7 BEX1 PRDX4 HTATSF1 BCOR XIAP ZMYM3 EBP RTL8A SNX12 MID1IP1 SLC35A2 L1CAM CENPVL3 GDPD2 GNL3L SMS NAP1L2 ARMCX5 HPRT1 NAA10 SLC38A5 SAT1 LAGE3 DLG3 MMGT1 SMIM10L2A TMSB15A HCCS HUWE1 NDUFB11 PJA1 RLIM RPL10 ZBTB33 PDZD4 ARAF USP27X LAS1L SOX3 SUV39H1 ZXDB NXT2 PIM2 EMD GPKOW SLC25A5 PDK3 TFE3 IGBP1 AIFM1 RBMX2 TIMM17B APEX2 CUL4B USP51 GRIPAP1 TSPAN6 USP11 MOSPD1 F8A1 PLP2 KCND1 SPIN4 PDHA1 COX7B GDI1 ELK1 PHF6 HDAC6 BEX3 TRO MAGEH1 CSTF2 SLC16A2 MED12

Column: mmc6.xlsx-XChromosome-Male_primed_and_naive
Caption: 1, indicating that primed hPSCs harbor an upregulated active X chromosome (Figure 4A and **Table S5**)  Table S5. RPKM of X-Linked and Autosomal Genes Used for X:A Ratio Analysis, Related to Figure 4
Genes (172): PBDC1 TSPAN6 FTSJ1 RBMX2 STEEP1 MAGED2 RTL8A AMER1 PORCN GPC4 BCAP31 RTL8B USP27X TFE3 SLC25A5 CENPVL3 PNMA6A C1GALT1C1 RPL36A SUV39H1 TCEAL2 SLC38A5 USP11 SMIM10L2A HCFC1 RPL39 GPKOW NALF2 MAGEE1 GDI1 NUDT10 NONO GSPT2 MED12 DKC1 CSTF2 ARMCX2 PSMD10 PNMA3 TAF9B ZMYM3 GLA PDZD4 HCCS UBQLN2 ATP6AP1 SLC35A2 ARMCX3 BCOR PABIR2 TMSB4X UBE2A LDOC1 ZIC3 TSR2 SAT1 SLC10A3 FAM50A PGK1 LAS1L CCDC22 RBM10 KCND1 APEX2 CRIPTO3 TCEAL7 FAM3A COX7B PJA1 VMA21 MMGT1 TRO ZDHHC9 HAPSTR2 ARMCX5 RAP2C NAA10 PDZD11 SNX12 PLXNA3 MSN RPL10 TCEAL4 UBL4A ARMCX1 IRAK1 SOX3 PRDX4 PDHA1 TCEAL9 NUDT11 RNF113A LAGE3 EMD IDH3G TIMP1 RBMX TIMM8A HTATSF1 MORF4L2 OGT TSPYL2 GNG5B MID1IP1 OTUD5 CCDC120 SMS HSD17B10 BGN STK26 UXT BEX3 MAGT1 GDPD2 BEX2 RBM3 HMGB3 GRIPAP1 FLNA HUWE1 PGRMC1 EOLA2 PLP2 G6PD NAP1L2 TIMM17B GNL3L PIM2 SLC6A8 ELK1 SLC7A3 BEX4 BEX5 BEX1 IRS4 SSR4 EBP PRPS1 NDUFB11 TMSB15A EFNB1 GLUD2 RTL8C ZXDB PLP1 RTL5 TCEAL8 MAGEH1 FOXO4 L1CAM ATP6AP2 PQBP1 NDUFA1 GPRASP2 SMIM10L2B DLG3 UTP14A TAFAZZIN PRICKLE3 AIFM1 CETN2 NLGN3 RBBP7 ARMCX6 ITM2A HDAC6 MCTS1 IGBP1 SPIN4 ARAF MAGED1 HNRNPH2

Column: mmc6.xlsx-XChromosome-Unnamed_7
Caption: 1, indicating that primed hPSCs harbor an upregulated active X chromosome (Figure 4A and **Table S5**)  Table S5. RPKM of X-Linked and Autosomal Genes Used for X:A Ratio Analysis, Related to Figure 4
Genes (171): NDUFB11 PGK1 STK26 F8A1 RBMX2 RTL8A C1GALT1C1 SLC35A2 PRDX4 GLA FTSJ1 IRS4 PORCN SMIM10L2A RBM3 ITM2A NAP1L2 NONO PBDC1 OTUD5 NLGN3 TCEAL7 UTP14A PABIR2 BEX5 AIFM1 MED12 TAF9B ARMCX6 TIMM8A ATP6AP1 UBE2A TRO SMS MAGT1 SLC7A3 MAGED2 ARMCX3 CCDC120 GSPT2 TMSB15A SLC10A3 CETN2 SAT1 SUV39H1 TCEAL8 BGN MORF4L2 PIM2 TSPYL2 LAS1L FLNA HCFC1 FAM50A FOXO4 APEX2 BEX1 NDUFA1 SSR4 UBQLN2 GPKOW HTATSF1 TCEAL9 ARMCX2 TIMP1 RAP2C TSPAN6 HUWE1 GNL3L ARMCX1 CRIPTO3 HNRNPH2 USP11 OGT CENPVL3 PQBP1 GLUD2 GDI1 PDZD11 GNG5B COX7B GPRASP2 EBP GDPD2 MID1IP1 G6PD MAGEE1 RBMX IDH3G PLP1 LAGE3 PNMA3 LDOC1 TFE3 NUDT10 MAGED1 SMIM10L2B SNX12 UBL4A STEEP1 SOX3 PSMD10 RNF113A RTL5 KCND1 SPIN4 BEX4 GRIPAP1 SLC6A8 AMER1 PGRMC1 ELK1 RBBP7 MSN BEX3 MAGEH1 DLG3 TCEAL4 VMA21 HDAC6 NAA10 RTL8C BEX2 TMSB4X MMGT1 ZDHHC9 BCAP31 SLC25A5 CSTF2 IGBP1 TIMM17B ATP6AP2 HMGB3 RPL36A ZIC3 RPL10 ARMCX5 HSD17B10 PDHA1 PJA1 RTL8B PDZD4 EMD HCCS BCOR UXT CCDC22 RBM10 EFNB1 ARAF TCEAL2 NALF2 RPL39 PRICKLE3 DKC1 PLXNA3 L1CAM NUDT11 USP27X MCTS1 ZMYM3 EOLA2 SLC38A5 PRPS1 PLP2 IRAK1 PNMA6A FAM3A ZXDB GPC4 TSR2

Column: mmc6.xlsx-XChromosome-Unnamed_9
Caption: 1, indicating that primed hPSCs harbor an upregulated active X chromosome (Figure 4A and **Table S5**)  Table S5. RPKM of X-Linked and Autosomal Genes Used for X:A Ratio Analysis, Related to Figure 4
Genes (220): MCTS1 PLS3 GPC4 UTP14A HSD17B10 NXT2 CCDC22 TRO PLXNA3 ITM2A PABIR2 CAPN6 IGBP1 MAGED2 ZBTB33 SLC35A2 PIM2 ATP6AP1 XIAP GRPR FMR1 GDPD2 BEX3 ARHGAP4 HDAC6 PDHA1 KCNE5 SMS SEPTIN6 HCFC1 UBL4A PRICKLE3 FTSJ1 PGK1 SUV39H1 VBP1 RPL10 MSN GRIPAP1 RPL36A AMER1 USP27X SPIN4 SSR4 HMGB3 MAGT1 BEX1 RBM3 SMIM10 PDZD4 NKAP NSDHL HAPSTR2 SAT1 CENPVL3 PRPS2 NUDT11 WDR13 TAF9B PNMA6A G6PD SPIN2B USP51 TCEAL9 GSPT2 IDH3G SOX3 TMSB15A PQBP1 UXT RAP2C MORF4L2 STEEP1 NDUFB11 TIMP1 RBMX2 FAM3A TAFAZZIN SNX12 NDUFA1 USP11 MAGEH1 PORCN FUNDC2 COX7B TSPYL2 SOWAHD SLITRK4 TIMM17B PHF6 POU3F4 PLP2 PRAF2 ZNF711 UPF3B MAP7D3 CSTF2 TCEAL2 GPRASP2 SMIM10L2A AIFM1 ERCC6L LAGE3 RNF113A VMA21 TSPAN6 YIPF6 ZIC3 GNL3L PRRG3 CUL4B HTATSF1 GDI1 PNMA3 LAMP2 RPL39 FAM50A OCRL DKC1 SMIM10L2B GPKOW APEX2 ARAF NALF2 RTL8C KCND1 CCNQ LDOC1 BEX2 ZCCHC18 TCEAL4 L1CAM ATP6AP2 RLIM SMARCA1 CCDC120 PGRMC1 TCEAL5 RBM10 HUWE1 TSR2 EOLA2 EBP C1GALT1C1 IRAK1 STK26 HCCS NUDT10 FLNA PRPS1 GABRQ LPAR4 NAA10 GLA TCEAL8 ZDHHC9 BCAP31 ARMCX1 PBDC1 PSMD10 HNRNPH2 UBQLN2 MED12 ZMYM3 SLC7A3 NKRF HEPH PRDX4 ZNF449 BEX4 CETN2 FAM199X TMEM47 ELK1 RTL8B PABPC5 TFE3 THOC2 PDK3 PIGA MID1IP1 RTL8A DLG3 MAGEE1 NAP1L2 MAGED1 SLC25A5 SLC6A8 DCAF12L1 NONO LAS1L ARMCX6 ZNF275 OTUD5 OGT ARMCX2 ACSL4 UBE2A MMGT1 IRS4 CRIPTO3 ARMCX3 PJA1 RAB39B TIMM8A SLC10A3 EMD TCEAL7 ARMCX5 PLP1 RBMX BEX5 RTL5 FOXO4 ZXDB PDZD11 TMSB4X RBBP7 TCEAL1 SLC38A5
